Gene lists read by software from the paper's tables and supplementary files (Rummagene). Names were converted to human gene symbols, whatever the organism studied; row order is not kept.

Genes (5): GAPDH, IL10, IL6, MRC1, TNF
Column: 13287_2022_Article_3201.nxml--Unnamed_0
Caption: purchased from Sangon Biotech Co., Ltd. (Shanghai, China). The primers are presented in Table **1**  The primer name and the sequencesIL-1βTNF-aIL-6CD206Arg-1IL-10GAPDH

Paper: PMC9652856
